Paper: PMC4949516
Gene lists read by software from the paper's tables and supplementary files (Rummagene). Names were converted to human gene symbols, whatever the organism studied; row order is not kept.

Column: CMDC-11-972.nxml--Kinase
Caption: Table **1**  Inhibitory activity of compound 8 against a range of serine/threonine and tyrosine kinases.[a]CK2DYRK1ANEK6TBK1PIM1SRPK1EF2KHIPK2PAK4MST2MLK3TAK1IRAK4RIPK2TTKSrcLckBTKJAK2SYKEPHA2HER4IGF‐1RTrkAVEGFR
Genes (14): CAMK1, CHEK2, MAP2K1, MAPK8, MARK3, PDK1, PKD1, PKN2, PLK1, RPS6KA1, RPS6KA5, RPS6KB1, SGK1, STK11

Column: CMDC-11-972.nxml--1
Genes (18): BTK, DYRK1A, EPHA2, ERBB4, HIPK2, IRAK4, JAK2, KDR, MAP3K11, NEK6, PAK4, PIM1, RIPK2, SRPK1, STK3, SYK, TBK1, TTK
